Paper: PMC4055861
Gene lists read by software from the paper's tables and supplementary files (Rummagene). Names were converted to human gene symbols, whatever the organism studied; row order is not kept.

Column: 18_2014_Article_1562.nxml--Name
Caption: of DNA repair enzymes that have demonstrated or predicted functions in RNA metabolism (Table **1**)  List of DNA repair proteins shown to be linked with RNA metabolismAPE1SMUG1OGG1NEIL1ENDOVABH3FTOTDP2PARP1FEN1
Genes (10): ALKBH3, APEX1, ENDOV, FEN1, FTO, NEIL1, OGG1, PARP1, SMUG1, TDP2
